Paper: PMC12622370
Gene lists read by software from the paper's tables and supplementary files (Rummagene). Names were converted to human gene symbols, whatever the organism studied; row order is not kept.

Column: skaf391.nxml-Table_2-Gene
Genes (13): IL10, IGF1R, TGFB3, PPARG, RPL4, IL1B, TGFB1, IFNG, GCG, IL6, IL2, GAPDH, IGF1

Column: skaf391.nxml-Table_4-Items
Genes (5): GCG, IGF1, TGFB3, TGFB1, IGF1R

Column: skaf391.nxml-Table_6-Items
Genes (6): IL10, IL1B, PPARG, IFNG, IL6, IL2
